Paper: PMC12568226
Source: Rummagene, which extracts columns of genes from supplementary tables. Genes are given as human symbols even where the study used another organism, and not in the table's order.

Column: vaccines-13-01009.nxml-Table_1-TLR_Agonist
Genes (6): TLR2, TLR3, TLR4, TLR5, TLR7, TLR9
